Paper: PMC9904442
Gene lists read by software from the paper's tables and supplementary files (Rummagene). Names were converted to human gene symbols, whatever the organism studied; row order is not kept.

Column: Table2.XLSX-zscore_broad_protein_RNATPM-Table_S2_related_to_Figure_4_Zscore_values_for_protein_and_RNA_across_CCLE_cancer_cell_lines
Caption: Click here for additional data file
Genes (33): ABHD13, ZDHHC24, ZDHHC14, ZDHHC4, ZDHHC3, ABHD10, ABHD17A, ABHD11, PPT1, ZDHHC18, ABHD16A, ZDHHC6, ZDHHC13, ZDHHC9, SELENOK, ZDHHC5, LYPLA2, ZDHHC20, ZDHHC2, LYPLA1, ABHD4, ZDHHC21, GOLGA7B, ZDHHC17, ABHD17B, ABHD12, ZDHHC23, ABHD6, ZDHHC7, GOLGA7, ABHD17C, ZDHHC16, ZDHHC8
